Paper: PMC5986285
Source: Rummagene, which extracts columns of genes from supplementary tables. Genes are given as human symbols even where the study used another organism, and not in the table's order.

Column: v1.xml-TABLE_2-GENES
Genes (11): SPHK1 SPHK2 SGPP1 SGPP2 S1PR2 S1PR3 HPRT1 SGPL1 ORMDL3 S1PR4 S1PR1
